Paper: PMC6345028 (part 5 of 12)
Source: Rummagene, which extracts columns of genes from supplementary tables. Genes are given as human symbols even where the study used another organism, and not in the table's order.

Column: 13073_2019_615_MOESM6_ESM.xlsx-Cluster_3-Gene
Caption: within each cluster to assess conserved and differentially expressed genes (Additional files 4 and **6**)  Differential expression analysis for combined clusters. Results from differential expression analysis for organoid and hFK cells within combined clusters. (XLSX 2893 kb)
Genes (2158): HOXD9, ZNF449, RFTN2, CWC15, CBFA2T2, TXNDC12, NDUFS5, PIGK, GPS1, ADAM10, LAYN, M6PR, NKAIN4, EIF5A, NDUFAF6, ICMT, KIZ, NLRP1, NAT9, HDAC6, DLG1, BOLA3, SHC1, SLX9, ZNF397, RTN4, HACD1, NSL1, ZFP36L2, SET, AGPAT1, MT-ND6, ANKRD46, RGMA, MRPL1, RDH11, BCAP31, TMEM259, HSPA12B, ACAA2, DNAH14, G6PC3, HSBP1, ADAMTS6, USB1, LRFN5, EI24, PSMD9, SNRNP35, MIER1, ERG, AP4M1, CYP20A1, ZCRB1, NENF, MYG1, ACTB, ATP2B4, EDNRA, IGF2BP1, PFN2, PRPS1, SOX6, ANKRD36B, SUPT4H1, CSAD, TMEM98, GXYLT1, MRPL11, POMC, DDX39A, GTF3A, SCAF4, SPHK1, TOX, ZNF521, TOGARAM1, CAPG, ZNF467, APOM, TECR, TSC1, ZNF277, CEP295, DDX17, NOC4L, NUP85, PPIL3, SDHC, BASP1, KLHL8, PDAP1, ZFAND5, ERI3, SNF8, CORO1B, UBE2D1, RPL24, RHEB, RCC2, SLC38A1, SNX3, EBF3, CYBC1, S100A13, RPS6KB2, PTGES2, MCMBP, RPL13, CREM, OARD1, ARHGEF12, DUOX1, FSCN1, RPL35, SRSF5, TEN1, ISG20L2, PMVK, TIAL1, DMAP1, NGRN, PARL, STK16, CNBP, TRAPPC2B, ADGRL3, USP8, PDCD2, DPM3, TMEM67, PNKP, TBC1D16, KIAA0232, CCN4, DACH1, RUVBL1, EHMT2, GID8, TNRC6B, MTFR1, IP6K2, RNF145, SMYD2, P3H4, DPH3, NUDT16L1, MXD4, NTHL1, BORCS7, BBIP1, CDC42BPA, MMD, SPAG7, NFKB1, ODF2L, TMEM45A, ELP6, BEX3, METAP2, PABPC1, NIPSNAP1, NUDT14, TWIST2, PTK7, MPC2, SNRPC, FBXO28, UBE3A, MT-ND1, NUMA1, ENO1, UCHL3, LSM4, PPIC, NDUFA7, METTL3, TCEAL7, POLR2E, NINJ1, RPS9, FLRT2, MBD3, SMARCB1, DCAF16, EPHB3, TSPAN6, VAMP3, JARID2, KCNE5, PFDN6, DCP1A, COPRS, POLD4, POLR2I, MTCL2, EIF2A, NBEA, SRSF1, SNRPF, PAPSS1, WDR13, UBA52, ZNF606, FXYD6, BCL11A, CSNK2B, DUSP15, PIGBOS1, MRPS11, GEMIN7, EIF2B4, CNPY2, C1orf53, IDH3B, LSM10, TMEM132A, RNF130, CMSS1, UBE2E3, SIRT3, GNAI2, VDAC1, AUP1, CD151, HSD17B14, PPM1A, MORF4L2, MRPS34, CDK4, PTPRF, TMEM14C, EIF3K, CNOT7, GNPDA1, CHAMP1, PTTG1IP, TMEM183A, AADAT, AURKAIP1, MRPL2, SEC61G, GTF3C6, INTS10, EFEMP1, RAB5IF, DPH5, P3H1, PABPN1, CCNG2, LRRC37B, IFT22, TMEM258, NDRG3, STAT6, BNC2, ZNF785, IST1, HYAL2, STOML2, RP9, TIPARP, LRRC47, TBL1X, DCTD, BAD, RPL5, GNB1, CASP8AP2, PHC1, CHSY1, USP46, TAF6, ZNF140, C19orf25, TNNT1, NAXE, FRG1, STAG1, SMIM26, NUAK1, LURAP1L, METTL5, CNOT10, WBP1L, ATP5MJ, RHBDD2, RPL26L1, RPS3, PRKAR1A, TSC22D3, ARLN, HOOK2, TTC17, ALDOA, TMEM9, HYI, EXOSC7, MRPL4, ALX4, GPT2, PPM1G, HEY1, ZYX, VMA22, HCCS, NDUFA9, CCM2, GATD1, GDNF, PEG3, DEF8, LSM1, DLX2, SCNM1, DCXR, NUCKS1, SERPINF1, RDH14, SCAND1, XPNPEP3, VPS51, RRP7A, TSPYL2, NR2F1, DTD1, VPS28, MKRN1, CAVIN1, FBXO5, IGBP1, PTGFRN, TP53BP2, ZDHHC7, GPR137, KDELR1, HOXC8, PPT1, ABHD17A, RPS24, RBBP6, COG8, CROCC, MRPL27, MEA1, RRAGC, YBX3, FDPS, LYSET, LYPLA1, IFI44L, RPL7A, R3HCC1, DNPH1, SLC44A2, SSNA1, SMAD3, TMEM203, MCM2, RAD9A, HNRNPAB, SUMO3, USE1, LTBP1, TSEN15, COL4A1, NGFR, ILK, ISYNA1, AMOT, SRSF6, SIPA1L2, MAPK7, LRP12, SLC35H1, MMP24OS, BRMS1L, CSRNP1, WDR83, SLC39A7, CHCHD6, THAP12, ELAVL1, HSF1, PLCXD1, EZR, SUB1, DVL3, SOCS1, RAC3, TSR2, MRPL33, RDH5, TRMT112, ATOX1, MLLT11, COX7A2L, HNRNPDL, WASHC1, ANP32E, RPL13A, MRPS23, ZNF561, FZD4, CAMK1D, TTC27, TMEM60, ELP5, CXXC5, RBBP4, RPRD1A, ECH1, THOC6, SART1, CHMP5, PTPN11, FUBP1, MT-CO3, WHR1, NHSL2, ZNF581, PBRM1, C12orf57, SF1, RAP2C, MRPL21, DIAPH2, PPP4R3B, NSMCE2, MATN2, EPM2AIP1, HDGFL3, HEBP2, MRPS26, PRDX3, LAGE3, NCOA4, MSMO1, BAZ1B, INTS15, ARHGAP28, SURF1, DDX52, COPS2, SIX1, DPM2, TMX4, CHURC1, GADD45GIP1, BAK1, RAB13, ACD, CHCHD3, GGCT, DOK5, DNAJC7, C19orf12, GDF11, DNAJC4, DBI, RNPEP, MRPS18B, QDPR, GLRX5, NHLRC3, MAP1LC3A, XXYLT1, ZNG1B, ZMYM3, RTRAF, CMTM7, GMNN, ZNF75A, CINP, MRPL30, HSPBP1, UBE2R2, CHTF8, KCTD12, MVK, RBM14, DLG5, BCAT1, ARHGEF40, DLL3, GUK1, SRGAP1, AGPAT2, CAPRIN1, GLI4, BMS1, PPP1R7, RPL11, GPC2, C1orf122, APLP1, C14orf119, HOXA9, HINT3, BRD3, PTX3, PXMP2, TMCO1, ACTG1, BSG, HADHA, NT5C3B, ST3GAL3, TMEM177, POLR3GL, ISCU, BAG1, GET1, ACAT2, PHB2, HNRNPA1L2, MT-ND5, AJUBA, GPX1, GOLGB1, SSC4D, ZNF195, DDX50, PRDX1, BLOC1S4, VPS72, SNN, ATG4C, ZNG1E, PTPN13, NBR1, HAGH, SUMO1, MLEC, NR1H2, PDCD5, SAMD11, SYNGAP1, LAMP1, AGBL5, XRCC1, KAT8, ZBTB20, SEC22C, TRIM56, NTMT1, VMA21, DDOST, EIF3G, ERI1, SQLE, RAMAC, TEX264, NDUFB8, KTN1, VPS4A, UBLCP1, CENPM, LSM3, NDUFAF2, MSX2, ABT1, CCNC, SCPEP1, TALDO1, XIAP, CIRBP, MCRS1, ZDHHC3, WWC2, PRPF31, ADGRL1, SOSTDC1, RPL4, SMTN, TCEA1, PEX2, RCN1, KLHDC3, ZNF738, ADIPOR1, ARRDC3, DDA1, CIB2, SRP14, TPM2, RFXANK, TAF10, POLE4, SESTD1, DCUN1D1, SNRPD1, RNF213, LIMD2, AP5M1, TGFB2, SSR3, POLR2D, MME, AIDA, S1PR2, SLC25A6, C14orf132, SRSF10, TMEM222, SLC4A2, GDE1, DLX5, RPL15, ROBO1, NAA10, PRPF19, NOA1, RPL7L1, CTBP2, IFI44, NTAQ1, DNMT3A, RPS23, PSAT1, RNF114, ADGRL2, NSMCE3, BEX5, EIF3L, GTPBP6, LMCD1, EPHA3, MSRB2, CENPX, AUTS2, MICOS13, CARHSP1, PSMD5, MTRF1L, TP53I3, FBXO17, CRK, DNAJC18, AOPEP, NDUFC2, SAP30BP, ATP6V1C1, HDAC3, SYNPO, EIF3F, FUNDC2, MUTYH, KLHDC2, UQCRQ, ORMDL2, EFTUD2, C5orf24, PSMA2, BMPER, OSGEP, NDUFS6, HMGXB3, RPL35A, JAGN1, WASF1, EXOC5, ANKRD50, NR2F2, MBD5, FAM162A, LSAMP, SIRAL2, LSM6, CCP110, NKAPD1, TACO1, BUD13, CAMLG, ADISSP, CIAO2B, XKR8, LYRM9, RPS19, ROCK2, ICE1, RPL32, EFNA5, NDUFA8, MOCS2, CWC25, SSBP3, C15orf61, ZNF639, RPL18, DR1, ISY1, IFNGR2, RRAGB, LIX1L, CHD1, POLR2H, ZFTRAF1, TUSC3, NBPF12, PHF5A, WIF1, SUPT7L, MSANTD3, CXXC4, ITM2B, TSPO, SKIDA1, HDAC8, COX11, PSMA6, DEDD, LSM12, IFITM3, WFDC2, CDC42BPB, NABP2, OXA1L, UBE2F, ARPC3, C1orf50, TIMM17B, TAF12, NAA38, NOC2L, RBM3, ARIH2, POLR2G, LYRM4, H2AZ2, MAD2L2, PPHLN1, SSBP4, SNAPIN, PTEN, TMSB15A, SYNRG, BEX1, DAP3, HNRNPUL1, PAK1, COP1, PTP4A3, BBLN, EXOC7, TAF15, ZNF516, PNISR, TENM3, FRZB, HNRNPH1, ARFGAP2, CSRP2, TIPRL, SNRNP25, ZSWIM7, CISH, MTDH, YBEY, CYTH2, MDK, ANGPTL2, N4BP2, EPB41L3, MIIP, PPCS, PTPMT1, RPL31, GLT8D2, HEG1, SNAI1, ZWILCH, ID1, ACTA2, C8orf76, IGF2BP3, ERV3-1, EMC3, ATPAF1, CCBE1, HOXD8, TRIM2, C19orf53, AASDHPPT, ZNF428, TBC1D20, MEX3B, HIKESHI, SORBS3, B4GALT7, CC2D2A, JMJD6, GDF10, ATP5MC2, TCEAL8, COPS9, CEP57, TPRKB, UQCC2, AKR1A1, ZNF358, RPS12, GMDS, MICOS10, EIF4E, SDC1, TAF11, INIP, PMPCB, RBM4, RPL14, ENPP2, MAGOHB, CTDSP1, MRPS27, CARD19, LSM7, PSMA5, TMEM97, SFXN1, NUS1, SULF2, TNS1, USP15, NREP, NDUFV1, GET3, FNDC3A, COTL1, SEPTIN9, CHMP4B, SESN3, ECRG4, PSMB6, NAA60, MPPED2, FAF2, PIP4K2B, C1S, NDUFAB1, TIMM10B, AKIP1, SLC5A6, VAT1, PSMA1, SLC25A33, MIX23, COX7B, LGALS1, PAIP1, NPM3, LYPD1, NDUFA2, ILF3, HMGB1, CYRIB, CCDC14, STX10, SMG9, FXN, ZNF84, CIZ1, PRPF40A, ERVK3-1, APBB2, SLC16A1, CRTC3, ZC3H7A, ARID1B, NUDT16, VSIG10, STRIP1, ATP5PO, RPLP0, TOP2B, TFAP4, PPIF, MLF1, SDF2L1, CBX3, B3GALNT1, AKR1B1, RBM23, POP7, MRPL57, ZNF322, LDOC1, LIMCH1, REPIN1, CETN2, SETBP1, TMEM216, CAPN2, NIPSNAP2, NXT1, THOC5, EXOG, SS18, INKA1, SMIM12, PLEKHA3, COL9A3, KCMF1, BTBD3, MRPL9, MPG, ERCC1, COL5A1, C18orf21, MCCC2, R3HDM2, MRPS15, PRRX2, SLC25A36, RTL8A, FAM3C, SLC25A39, ANKLE2, S1PR3, LIX1, MTFR1L, RABAC1, SLC35E2B, RBM41, NDUFS3, OXSR1, DNM1L, IMP4, MAP7D1, C12orf76, KHDC1, TYMS, ALKBH7, PSMB4, NDUFS2, VMO1, GRINA, TAX1BP3, LAMTOR5, FAM3A, NDEL1, POLR2A, ARB2A, RBM42, ZNF703, GOLM1, TUG1, TMEM230, CREBBP, GPX4, PHLDB2, PANK2, SNRPA, GPX7, ZNF280B, ACLY, DNAJC19, ASB8, GABPB1, TPGS1, ERH, GNB4, HIGD2A, FMC1, ANKRD13D, PLEKHH2, FKBP8, XRCC4, NQO2, UQCC5, FAU, BCL7C, TEAD2, HAUS1, CLEC2D, GTF2H1, SLC9D1, TCF12, UBE2A, SMARCD3, NUP62, EIF3M, RPL23A, SOD2, NR3C1, MRPS25, ZNF43, RPL3, WT1, EEF2KMT, UPF3A, PTPRG, EXOSC1, LPP, OCIAD2, PIAS2, TRIL, TMEM134, ZNF22, RBMX2, DAZAP2, COX18, NUBP1, TIMM22, PIK3C2A, COQ8B, PLAA, DRAM2, KIF22, AGO2, AKT1S1, PHB1, SSR4, HOMER1, BEND5, FGFBP3, ISG15, DHCR24, LTA4H, TADA3, ELOF1, TNFAIP2, AQR, SCRG1, COA1, PNKD, ITGB1, SNW1, LMNB2, VAMP2, NDUFB7, UBAC1, CHCHD5, MITD1, BMP5, RAMP2, SNAPC3, ARL2, PCNX4, MYO9B, MTIF2, SREBF2, DYNLRB1, TWIST1, MYDGF, SOX5, TERF2IP, PAFAH1B2, PSMB1, EHD2, SRI, MEN1, YAP1, TSR3, SNX10, RBM7, MTAP, PSMB2, PPP2CA, CALM2, HIBADH, CSNK1E, SCD5, PAXX, ZNF618, DNAJB11, CDIPT, ZMIZ1, HOXC9, FDFT1, CAPZB, SRSF8, SNX2, RNF126, IGF2BP2, SMIM20, DCTN2, XAB2, SMIM30, EIF1AX, DUSP4, PPP1R37, TSC22D4, ARPC4, CCPG1, RPP30, KLHL12, PPP2R1A, UBAP2, TMEM119, ZNF385A, DYNC1LI2, RBM15B, ELOA, TARS1, TP53I11, ATP5PF, HPS4, ACP2, KIF1B, NOVA1, PREP, RNF175, MZT1, PAK2, PKIG, TSC2, CCDC85A, RRP15, USP5, CFL2, C18orf32, TTC3, MYL6B, DCK, ARID3A, TCF25, TCEAL1, RBM18, PDGFRA, ZNF280D, NINL, HM13, API5, THOC7, DNM1, HMG20B, CALCOCO1, CALM1, ZSCAN26, LSM2, MRPL37, RBMS3, CLIC1, CLN3, CKLF, IDH1, RFX5, DDX6, FAM217B, ASAP1, CENPT, RAB5C, BACC1, ZFP14, NFIB, TOMM22, ARHGDIA, HDHD5, HNRNPD, HERC1, BLMH, UBE2D2, SNX17, BMERB1, CNOT2, RARA, GSPT1, CPT1C, FAM50A, FRMD4A, ZNF24, ZNF444, SMDT1, LRRCC1, PQBP1, ZNF771, LTBP4, INO80E, MDH2, SPMIP5, SLC25A23, PSMC3, PSMB7, TCEAL3, OGA, APOO, HGSNAT, CISD1, ASXL3, TIMM29, HOXD10, ST3GAL4, BABAM1, CAPN6, THTPA, TUBB, MARK3, SEC22B, OLFM2, NMT2, DGCR6L, RUNX1T1, IPO5, MOSPD3, UBL5, FAAP20, NDUFB3, UBA1, LYPLA2, UXT, DENND2B, DAP, TSPAN3, NXT2, IGDCC3, SLBP, DDT, POMGNT1, SERF2, SYAP1, GPM6B, ATF7IP, MCTS1, AMZ2, PURA, KXD1, TXN2, DECR1, CSNK1G3, LRRC57, WDR86, PMF1, ZNHIT1, RHOBTB3, CPSF3, LRBA, CXXC1, CXCL2, RPL27, UFM1, EIF3E, NUBP2, FKBP1B, H2AC25, RCC1L, NEDD9, PLEKHO1, ELK4, MACROD1, FAT1, AAK1, BCL7B, CCDC85B, MAGI1, AAMP, HINT1, TBCA, UBE2D3, ERGIC3, WDR83OS, CCDC28B, ENDOV, DNAJC30, PCBD1, HOXA10, UQCRFS1, STARD7, NBPF14, ANGPT1, FGFR2, AEBP1, PSPC1, PPA2, RHOC, ARL13B, NBPF19, MTCH2, ZNF664, ZNF414, ARPC1A, CAST, RBMXL1, COA8, POP4, HMGXB4, TNIP1, RRAS2, SZRD1, SND1, MSH3, PSENEN, ITM2C, FDX2, RALBP1, EEF1G, AATF, NDUFA5, HPS1, RPS11, H1-10, METTL26, RPL39L, CYC1, MYL12A, NME6, CSDE1, ZC3H6, ADAMTS9, HIF3A, TMEM141, PRPSAP2, WIPI2, EDF1, HELLS, PGP, PUF60, NDUFA12, FAM184B, USP34, SIMC1, ELOVL6, SELENOH, UCHL1, TMEM242, PIH1D1, RPS8, AZI2, FUT8, LGR5, TMEM219, SF3A2, GALNT1, PHF6, TMSB15B, IMP3, SLC5A3, FNIP1, LLPH, FIBP, MED28, THOC3, IFTAP, C12orf43, AHDC1, MAGEF1, TBC1D14, KLC1, ACAA1, PCOLCE2, UBE2S, SLC39A3, REX1BD, TRPS1, FADD, PRR13, A1BG, UQCRC1, ATXN7L3B, KCNMB4, DHRSX, SEC61A1, TXNL4A, ABCE1, AIMP1, ZNF292, HOXA11, TUSC1, PABPC4, CDK11B, PAN3, ZNF821, SEM1, CRBN, PRMT6, GOLPH3, MFF, BEX2, KDM6B, MRPS33, FRMD6, LDHA, RAB27A, SERTAD4, ZNF10, HINT2, RNH1, CCDC25, ASL, KLF10, SHARPIN, RNF7, PDZRN4, AP2B1, GTF2H2, NME1, EGFL6, SULF1, UCK1, PHYKPL, DCAKD, RARB, CENPW, PUDP, KCTD3, PDCL3, SFRP2, SMIM8, GAS1, GTF2F2, SNRNP27, ZNF430, MRPL35, CCNG1, PRKCSH, ZNF714, SPG21, TRAPPC4, C17orf75, TBCC, MED24, CCDC3, RNF26, KAZALD1, EIF2S2, BAG6, IGLON5, PRXL2B, ECSIT, SEMA4C, TWF1, NDUFB2, C4orf46, EFNB1, SUPT3H, RBMX, DCBLD2, CBR4, ST13, TRIP12, POLR2J, ZNG1A, IER5, CBX5, MUS81, EEF1D, HSD17B4, PRPSAP1, GSN, SLC25A37, SLFN5, SDHAF1, ADPRS, ZKSCAN1, ATXN2, PSIP1, LRRC28, PDRG1, UCHL5, SNAP23, UBE2I, GNG5, PTH1R, SNAP29, SC5D, NDUFB1, SLC25A1, DZIP1, CLN8, PLEKHJ1, YWHAE, PAXBP1, DNAJC24, FBXO11, CDC50B, TLE5, SNRNP70, EIF2AK4, TIMMDC1, STT3A, STRADB, RFXAP, GDI2, MAPK10, COPA, MARCHF6, DCAF7, TIMP1, NUDT1, DDX3X, ZNF583, NDUFV2, ERG28, TIMM8B, SIGMAR1, FERMT2, VAMP5, ARF6, RSPRY1, RPS14, RNF181, ZC3H18, SEMA5A, MLLT1, SLC36A4, GCHFR, COPS6, ABRAXAS1, SNCG, TSPYL5, SELENOW, GAPDH, CHERP, CACNA1G, PDLIM2, DPYSL2, PAWR, CAMK2N1, TRIR, ZNF503, TMEM138, PIN4, NDUFB10, ZNF431, SARS2, NDUFS8, ADAR, FAT4, POP5, ARID1A, CDK2AP1, TYRO3, UBXN1, LMNB1, MTERF4, RAD23A, NKTR, GNG3, MRC2, MGP, GSTA4, RPS15, HERC2, COA3, CALM3, GPATCH8, TUSC2, TRIO, ROR2, BCL11B, YIPF2, TOLLIP, ABCF1, CIAO2A, DGUOK, KDM5B, TPT1, RPSA, ACP1, DYNLL1, RPAP3, FOXO3, STX17, HNRNPH2, CCN2, RIMKLB, EIF4EBP1, GLO1, PIM3, ARF5, RPL29, MED8, RNF167, LPAR6, ZNF32, RPS2, ZNF766, CNMD, MAZ, SLC2A3, GSTM5, EMD, STAG2, CDO1, NFAT5, SLC50A1, SPATA20, IFT25, GPC4, RXRB, TPI1, MRPL28, NDUFAF5, MRPL51, TNNI1, CHLSN, TXNDC9, ZDHHC17, LYRM2, MCUR1, GPI, RNF10, FBL, FAM133B, JTB, UBE2Q2, REL, MAPK6, ZFYVE19, SNRPE, XTBD1, CDC42EP3, PIN1, SKI, TIMM23, PRDX5, PPP1R3C, ACTR1B, NBEAL1, HMGN3, C1orf52, TM2D1, UBN1, PITPNB, DHPS, NOL9, RPL28, TSHZ2, ARMC10, ATP6V1H, PAFAH1B3, FBXW2, TMEM256, UFC1, KMT5B, TMED10, EIF4EBP2, CHCHD1, GAMT, THNSL2, CBX2, LCMT1, KLF3, HNRNPA0, NHP2, SYNGR1, CHRNB1, TRIP11, AP1S2, MBIP, BCL9, REC8, C1orf54, SIGLEC11, CSRP1, SENP5, VIM, TOMM5, MRPL34, LPAR2, TP53BP1, NOL12, PSME2, CTNNBIP1, TMEM248, EIF3J, TULP4, ANAPC5, REPS1, ARHGAP1, BGN, ZNF26, ZC2HC1A, DCTN5, ZBTB43, GGA2, MEAF6, PRRC2B, ZFHX3, ZCCHC3, AKIRIN1, ZNF566, RPLP2, RAB4A, RPL18A, TPBG, TMEM126A, CCDC88A, ATXN2L, SPEF2, GALNTL6, CLIP3, TXNRD1, NOP10, UTP11, NCK1, PIK3R1, GLUD1, CYFIP1, COMMD3, SFPQ, NDUFA6, RPS3A, CIBAR1, TRIM16, AMOTL2, FAP, YPEL1, GLMP, WDR18, DNAJC1, RAB40B, RBM10, RARG, MPST, CCZ1, SOX12, MRPS5, MYADM, DEXI, LRCH3, ZNF35, APTX, SRP68, SLC7A8, MSRB1, PYCR1, TCAF1, ZFAND2B, PDLIM7, IGFBP4, DENND1B, ZFYVE16, SOX9, ROBO2, PPP4C, WTAP, SLITRK6, CCDC106, ALKBH5, MBP, PLP1, UHRF1, WDR70, NFATC3, ZNF426, TP53RK, RPL10, DKK1, CFAP68, RPL9, COL9A1, TIMM44, PPP4R1, THEM4, BZW1, FASTKD5, NT5DC2, MED6, TRAPPC3, BRI3, EIF4H, GOPC, IRX3, MED19, ZRSR2, RPS13, NDUFB5, HDLBP, ANAPC16, TMEM237, CYB5R3, TRAPPC2L, VKORC1, XPO1, DLGAP4, PRPF38A, SUGP1, TMUB1, THSD7A, EP300, ZNF253, FGFR1, ZNF420, THYN1, COX6B1, SPARCL1, FUS, SNRPB, TTC19, COX5B, SIGIRR, MRPL14, HOXA7, FBXL20, RPS15A, DDR2, CRLS1, SNRPD3, GTPBP10, MRPL52, BOP1, C1QTNF3, RNF168, CDC123, CTSL, TPD52L1, CHTOP, RNMT, RAB34, CRABP2, PBDC1, BIN1, ADAMTS10, MRPL45, FNBP4, BAX, ARL6IP4, DKC1, CTDNEP1, MMAB, CCDC34, ROCK1, PEG10, NPDC1, CCDC90B, BLVRB, FHL3, SMARCC1, SEC13, PPP1CA, PALLD, MACIR, JAK1, QPRT, DFFA, PPIL1, EMP3, CYTL1, BTF3L4, EFR3B, NUDCD2, ZNF71, CGRRF1, ETFB, FBLN1, RPL6, CD99, SRGAP2C, TUBGCP4, PIP4P1, HOXC10, TSC22D1, DACT1, MIF, MAP4K2, TATDN1, ZDHHC4, SKIC3, TMEM115, CHMP3, EVA1B, CRELD2, SMU1, EFNB3, TMEM126B, DMKN, NAV3, ADNP, EMC4, ASPSCR1, USP42, PRXL2A, GSTT2B, BOC, SLC35F6, ITGB3BP, JPT1, SLC33A2, TKT, FDX1, SAT2, CHMP4A, PPFIA1, EFNA4, UNC5B, PDLIM4, IGFBP2, ECHDC2, SAV1, TCEAL9, MAPKAPK5, FABP7, FADS1, SUMO2, ARIH1, RAD23B, RYBP, ASF1A, WWP2, BRWD1, HTR2B, CPE, VCAN, SPRING1, EMC8, MFGE8, PRDX2, EMILIN1, H2AZ1, ATXN10, SHKBP1, MAP4K4, PSMF1, HP1BP3, RANBP17, IFI27L1, C9orf78, CHD3, SMARCE1, CLMP, FAM110B, DPPA4, AIF1, TRMT13, ANTKMT, SIRT2, MXRA5, MEOX2, MPDU1, AFG3L2, SPCS1, FAM171A1, ANXA7, CITED2, GGA1, MTX1, CEBPZOS, LBHD1, ARL5A, STMP1, NOSIP, TRIOBP, RBX1, FAHD2A, NDUFAF4, TMED4, MRPL47, MZT2A, LPAR1, BCLAF1, BUB3, SEPTIN6, AP1S1, MIDN, IQGAP1, TTYH3, EFNA3, POLR3D, TP53I13, RASL11B, PEPD, MLST8, MRPL40, GNB2, RPL27A, SVBP, MRPL41, TXN, TRIM4, ITGB1BP1, MTLN, PODXL2, ARL6IP5, BIRC2, SAC3D1, ATP6V1F, CHST2, ZSCAN18, CUEDC2, MRPL48, OAF, NSD3, NDUFC1, VDAC3, PRAF2, NPM1, RNF207, AK1, DYNC2I1, ZNF146, ACOT13, BPHL, HEBP1, JAKMIP2, RMND5A, POLR2M, TCF3, EGLN2, PEBP1, NAXD, G6PD, SYNC, AAMDC, SLC25A11, NMB, STK25, RPS4X, GRAMD1A, APH1A, ISOC2, FARP1, E2F4, PLEKHA8, SNRNP40, RPLP1, SRGAP2B, PHLDB1, DENND10, GTF2IRD1, GTF2H5, PINK1, ARL4D, RPL8, CCDC124, PAG1, PFDN4, PNMA1, ERGIC1, AP2S1, CERT1, ZNF532, TRO, NARF, DNASE1, COX7C, NUTF2, GABARAP, PTPRA, EIF3H, ANXA1, ZNF706, RBCK1, ACTR1A, MECOM, KCTD5, JADE1, COMMD6, CTDSPL2, NIT2, DMAC2, SELENOM, SRP9, CDK16, CEP15, ANAPC15, PGAP4, ATP5MC1, FAM32A, ATN1, DBN1, NONO, PLPP3, IFRD2, ATMIN, IDH2, COX6C, HDGFL2, TBCB, PES1, TCEA2, POLD2, FCGR2A, ATP6V0D1, MRFAP1L1, SERINC5, CHD1L, ATF6B, PAFAH1B1, MACROH2A2, RAP1B, FTL, AMPD2, ZNF362, DCHS1, ADH5, DYRK1B, TUBA1B, MIB2, PCDHB2, CKAP4, MLF2, ORMDL1, NDUFB11, RNF115, TMEM117, YIPF1, GLRX3, RERG, KCTD17, IFT52, CFDP1, GAS2, HTATSF1, CCNQ, SLC16A9, NOPCHAP1, KRT8, C2orf68, EYA1, COL11A1, PKIB, TOMM20, UBE2L3, APBA2, MRPS16, SLC12A5, CLEC1A, APLP2, PTOV1, KRTCAP2, ZNF511, TIAM1, DAXX, ZNF33B, FAT3, POLR2J2, OSTC, HILPDA, BIVM, MRPL23, ALX3, VCF1, HSD17B10, MED4, MT-ND4L, EEF2, PARM1, KDELR2, TACC1, MECP2, H1-0, UBAP2L, ALG5, TES, CHMP2A, PCBP2, EIF6, RAP1A, ISCA2, ARHGEF9, TMEM179B, AP3S1, DHX30, CERCAM, KPNA4, ARHGEF2, BLOC1S1, RUVBL2, CDKAL1, SPPL2B, HMGB3, FZD2, CFL1, CAPNS1, TMED3, SKIL, FOXN3

Column: 13073_2019_615_MOESM6_ESM.xlsx-Cluster_9-Gene
Genes (1293): CCND3, ZNF652, PDCD4, USP5, C1D, ABHD17A, PUDP, LRPAP1, MORF4L2, ST3GAL2, AUTS2, HNRNPUL1, EFCAB7, PHOSPHO2, YIPF5, ZNF32, PCSK9, FBXO25, AOPEP, CAPN6, ITM2C, DKK2, OMD, SETD5, MTX1, DFFA, FAM110B, BAZ2A, ACTR1B, ZMYND11, UBA6, HEXB, GNL2, RAB5IF, RPL32, RPS13, POLR2D, UNC119, MTSS1, ZNF771, ARL6IP6, CHURC1, MYL9, C1orf54, TSSC4, L1TD1, TPGS1, ATXN2L, FAM89B, ERGIC1, PPP1CC, MTHFD2, ZFP36L1, MRPS6, SRSF8, RPL28, PDGFRL, TSR3, SLX9, SFRP4, ICMT, RANBP2, ARL3, NEDD8, AK1, HAUS1, ANXA2, DEXI, TMEM259, UFC1, ACTG1, EMILIN1, RPL19, RHOD, BMP5, SS18, EEF1D, ACTA2, LARP1, PCLAF, RBBP7, EIF2S2, NREP, EIF3G, SPTBN1, SRGAP1, NME3, AKIRIN1, PTGES2, DACT3, TOB2, CEBPD, RBM17, LAMTOR5, TOMM22, EIF4EBP1, LSM10, DIPK2A, AKR1C1, TMEM219, TNFRSF1A, HSCB, HNRNPA1L2, GSTM3, CDK11B, NDUFB3, SOX5, TMX2, EIF2AK1, ZNF410, NR2F2, CLIC1, TMX4, ICE1, COL9A3, BCL2L12, MT-ND4, ATN1, RNF24, SNRPE, KRT19, CMPK1, TMUB1, PAK1, FDX1, RNF175, PPP4R3B, IDH2, MTCH2, WDR77, MYL6B, ZNG1A, EMX2, PEX10, BCLAF1, TBX18, RPL23A, E2F4, DEF8, PNKD, ANKLE2, SEPHS2, GLS, SORD, NCOA4, AP2A1, MRPL45, MZT2A, VDAC2, PLCB1, SSBP3, ATP5MJ, NDUFAF2, ARHGEF40, PLPP3, MACROD1, RALBP1, MT-ND1, C1S, SVIP, ATP5MC2, PDXDC1, EIF3F, MRPS26, RCC2, CGAS, CDCA4, HEBP2, APRT, FLNB, RPL23, TXN2, MATN2, ZNF146, MRPL11, RPRM, IL6ST, HIGD1A, TCEAL9, RPS24, SLC25A1, EFEMP1, RPL4, TMEM97, LYPLA2, SEPTIN6, ZNF593, UBE2G2, TP53I13, CCT8, KIAA1143, RSL1D1, PPP2R1A, MEX3A, AP2B1, RAB4A, CYRIB, SNRPA1, IDH1, RPS12, RGCC, SNRPF, RBM14, MEX3B, RNF10, PDE5A, PAFAH1B3, CXADR, MSANTD1, RNF180, NEO1, SNRPB, AASDH, TSPO, ANXA3, SRSF10, PAIP1, EIF3A, AFMID, TCEAL3, MPST, MRPL34, ZFAND1, RPL31, TEN1, LLPH, CISD2, AP1S2, DICER1, AMOTL2, EMC4, ISOC1, DNMT3A, NUDT5, C1orf216, ELAVL1, ANTKMT, TRPS1, TRIOBP, TBCC, BCAR1, NDUFB1, INKA1, BCAT1, UBL4A, OSR2, CCNQ, BLOC1S4, BIVM, CHCHD6, SFT2D2, PTPRA, TIPARP, LIMCH1, POMP, SRM, GLIPR1L2, NID2, NUTF2, AK2, SPATC1L, EVA1B, BOP1, CCN2, CCDC28B, AURKAIP1, SMCHD1, PI16, CCDC12, EIF1AX, MEF2C, GON4L, SOX6, PTPA, PRPF6, ARSJ, ZFP36L2, YWHAE, TCF7L1, C19orf53, TNFRSF19, NSD1, PDLIM5, CAMTA1, C1QTNF3, WDR1, CXXC5, VTI1B, CD320, ACSM3, NOC2L, TFPT, DPP4, SURF1, ATP1A1, PCOLCE2, MYOF, ST13, NAP1L4, IFT88, FKBP8, EIF3K, SNRPD2, CMBL, MARVELD1, TMEM134, LMO4, LMCD1, PCYT2, MT1X, ELP5, AP2M1, MRPS34, NDUFB10, PSMB4, SEMA3C, COMMD4, DIDO1, INPP5B, MAP1LC3A, NHP2, RNASEH1, ANKRD39, CCDC34, THAP12, NEK6, OSBPL1A, TRAF4, NONO, ZNF33A, ATP5PD, LIMS1, FRZB, BEX1, TCF7L2, PLEKHO1, DGCR6L, RARRES2, MLX, ATM, COL1A1, TYRO3, PITPNB, GPATCH2, OGA, PEPD, MFAP5, WDR3, MSRB2, CGNL1, ENTPD2, AIF1L, BCL7B, DDX52, NPY1R, TOX4, ALDOA, BGN, EDF1, EPB41L5, SRSF1, MATN4, MAPKAP1, LSAMP, TTLL7, ADGRA3, ARRDC3, SELENOH, TUSC2, CELF2, CRELD2, COL11A1, AMZ2, LIX1L, IER3IP1, TUT4, R3HDM2, OXLD1, TNRC6B, BIN1, FAHD2A, PANK2, AIFM1, SLC22A4, INO80E, SLC50A1, SRP68, CENPX, COL6A2, UBA52, DLX2, SLC25A26, NUDT3, ADPGK, DHRS4L2, ARPC5L, SMAD9, FGF10, ALDH1A1, ZRANB2, MRPL33, LPAR6, REPIN1, ZNF281, CASP8AP2, GADD45GIP1, RDH14, SLC2A4RG, DSEL, ARL6IP4, MPPED2, DHX30, SMARCD3, CBFB, TTC39B, MICOS10, ARL5A, POLR2F, HMGCLL1, SIRT2, PRKDC, CHMP6, PSMD3, KPNB1, RFLNA, TCAF1, ITPRID2, SNRNP27, RPS18, ITGAE, UBE2N, FXYD2, PTPRS, TNFAIP6, COMMD1, B4GAT1, C18orf21, AFG3L2, APCDD1L, COX7C, CNOT7, YIPF4, GPRC5A, TSPAN12, GABARAP, USP47, R3HCC1, RPA2, FBXO7, ZYX, NDUFB4, NYNRIN, WWP2, NIFK, FNIP1, RPL22L1, TSC22D4, ISCA2, ARL4A, CDK12, BAMBI, ALKBH5, TSPAN3, PPIL3, PIEZO2, ZNF462, RAMAC, FNDC1, AXL, TNNI1, UQCC2, TIMP4, HUWE1, SLC25A33, MRPS33, ITGA4, EFNA5, SLC3A2, SSR4, GPM6B, USB1, NDRG2, SF3B5, P3H4, WNT2B, SEC61G, TPM3, GNPDA1, VDAC1, DNAJC1, PSMC2, DKK3, VPS51, AARS2, RAB1A, TRAPPC3, ABI3BP, PYCR1, GARNL3, TMEM147, S100A10, MT-ND5, SPON2, KIAA1191, LGR4, MCTP2, F10, AUP1, TATDN2, MIX23, LMNA, ING2, KRCC1, TJP1, NUDT16L1, MEIS1, SNX3, UHRF1, PTH1R, AP3S1, TEAD2, SNRNP25, PHACTR2, EIF2AK4, EIF3B, RPS6, ZKSCAN1, LAMP1, GAPDH, RABAC1, SELENBP1, CCDC25, UCHL3, NAT10, CHTF8, CFAP68, SELENOP, BCL7C, CPED1, TNFAIP3, SPSB3, SND1, AIDA, MRPL28, ZFAND5, RPL18, SCRG1, SORBS3, DUSP11, CBX3, PRPF38A, MRPS18C, PDLIM4, PMP22, COL11A2, MLEC, CLN8, ANAPC16, TSC22D1, GGCT, MAPRE1, DYNC1H1, ANP32A, FBN2, PRDX2, CYB5A, CAPNS1, UXS1, PSMB5, SELENOF, HYAL2, HDAC5, COP1, FTL, TRAPPC2L, KDELR2, ZNF189, ADD3, VPS8, NRK, BRD3, MNAT1, MOB2, EFNA3, SIX1, TAF15, COL9A1, COPRS, KLHDC2, DCXR, SVBP, KLF10, CTDNEP1, ARMC10, MRPL21, LRRC32, RUNX1T1, PLAT, BASP1, LAMTOR3, TLE5, TNFRSF12A, SACM1L, FBXO8, ARF5, EMC8, SIGLEC11, SYNC, UBE2H, NR2F1, SOD3, KDM1A, PHF14, RAB10, PNKP, WDR19, LRRC7, TIPRL, COPS9, DCTPP1, PDIK1L, CASP4, RAE1, RARG, NPDC1, TSNAX, EEA1, CHPF, TCEAL7, SOX9, PPP3CA, BABAM1, TNPO3, RPA3, RRP1B, TYMS, MRPL9, RPLP0, PABPC4, GAS2, C1orf122, PSMD11, LGALS8, RPLP2, MEOX2, RPL13, EI24, CCNG2, LIFR, CISD1, RPS4X, HLA-C, GOSR2, HDGFL2, RNF145, OAF, DYRK3, GTPBP6, ENDOV, RNASEH2C, CTNNBIP1, RSRC1, RPL27, TAX1BP1, RBCK1, RBBP4, CCNDBP1, GPX4, EBF2, RPL35, EPYC, UBE2F, ACADM, SNAPIN, NT5C, ANKS3, TMEM47, SHC1, CADM1, TMEM203, PSIP1, NF1, TMEM258, TANK, PEG3, NINJ1, SSBP4, PPIH, CAMK1, RNF207, TMBIM6, ZEB2, BLOC1S6, STRA6, THEM4, MRPL52, LHFPL2, HP1BP3, MOSPD3, LAMTOR1, SETBP1, DDX6, SLC5A3, RNF212, MXD1, CAMLG, LDLR, RPL11, GLRX5, TSEN15, FAM169A, SRGAP2, HNRNPAB, BIRC2, RPL12, CMC1, NDUFV2, ZNF706, GDF10, FXN, PPP1R12C, APLP2, MRPL30, PAICS, ZNF385D, DDAH1, LTBP4, PSMA2, POLR2H, DST, SLC35B3, CFAP97, LEPR, SMOC2, NAALADL2, CD151, RNF181, LURAP1L, CRYAB, ZNF738, SCAMP4, COX6B1, GSTK1, PARP1, KIFAP3, PLEKHJ1, GABPB1, NELFCD, SH3GL1, SF3A2, RAB40B, KLHL42, DPYSL2, FCHO2, KIF27, ZNF302, COX7A2, UPF3A, GUK1, NENF, LHFPL6, TMEM98, NET1, RARRES1, DBI, ABT1, SHARPIN, PCBP4, NDUFA2, FBN1, ELOF1, ZNG1E, MAZ, PPM1G, NDUFB6, SNF8, GCHFR, P4HA2, DNAJC19, LIMD2, TENT5A, MYCBP2, RPS6KB2, TIMM8B, PTPN9, ATP5IF1, TCEA1, GNG5, RPL10, TUBA1A, STRAP, CRIPT, RAC3, EDIL3, RPL35A, SERPING1, FOXO3, MRPS27, FRG1, CCNI, BUD23, MRPL47, CD63, DDX5, PHF23, SLC35A4, FKBP9, RHOJ, AZI2, BMP4, ZNG1B, SRGAP2B, RASL11B, CDH7, UBE2L3, MAP9, DLX1, ACAA1, FTH1, SLC60A1, OTULINL, GID8, CPE, RPS2, IPO5, CCT4, RNF115, LAMTOR4, MSH6, RBX1, H1-10, OLFML2B, EXOSC8, WASHC1, SCMH1, RPL27A, CHMP4B, PHGDH, MRPL10, NCAPH2, PXMP2, LSM7, FAAP20, PSMD12, NAPA, ZMYM4, SEC61B, ZFYVE21, SAP30BP, HMGB1, C1R, RNF168, IARS1, EBP, NQO1, SERBP1, GPC1, RBM4, ARLN, AKIRIN2, TIAL1, UROD, RERG, FOXC1, RPL18A, PSMG1, DAB2, PLAAT4, CHST2, SNRNP70, PCDH7, SERPINF1, CAPN2, SDC2, MYEF2, GBP1, RNF13, FAU, EIF2A, DUSP15, EMD, SLC25A21, SNRNP35, NOL7, NUDT14, ABCA9, DTWD2, SLC25A39, TPPP3, LYRM2, TTC19, NDUFA6, AP1S1, PSMA4, OLFML1, GLUD1, NDUFB5, ITGA10, CFL1, UCHL1, GSTM5, PAMR1, TNIP1, COL14A1, KLHDC3, LETM1, SPG21, IFNGR1, NFIX, C1GALT1C1, PHB2, GNAS, PRXL2B, ZC3H18, GOSR1, H3-5, DDIT3, HDHD5, NPM1, NDRG1, STMP1, RPS7, COL12A1, ITM2B, PDXK, RBPJ, DUT, TRIP11, COTL1, CORO1B, DGUOK, ZNF521, UBE2B, UBE2S, FBXL15, CMSS1, TCEAL1, ITFG1, UQCRH, ZCRB1, ECI2, HOXA7, IFI16, CCZ1, MCRS1, RPL3, SPCS2, IFI27, NOL12, CDK4, ADAMTSL1, NUDC, KTN1, RAB34, H3-3B, RALY, CMC2, WHR1, SUMO2, MED28, TES, LY6E, MT-ATP6, STXBP6, PRRC2B, PABPN1, NDUFV3, RPS19, BBS4, PAFAH1B2, FMOD, VARS1, RPL8, RFXANK, FOXP1, SERTAD4, RASSF2, RPS3A, TWSG1, GTF2F2, SARAF, CFI, PSMB1, RERE, ABRAXAS1, RHOBTB3, RNASEH2A, PLP1, PFDN5, ATOX1, TMEM183A, TOMM5, HAPLN1, G6PC3, RAB38, NLRP1, PSMA5, FABP7, HPF1, HOXC8, BAG2, RBM22, ACTR10, NDUFA7, DMAP1, NUDT22, MCCC1, ADGRL1, SLBP, DPH5, RPL7L1, FLNA, FARP1, C12orf75, MANSC1, GOLM1, TERF1, COX17, TIMM17B, FASTKD1, RPL13A, HELZ, RPL14, AAMP, PHF5A, GOLPH3, BPHL, MTERF3, TEAD3, POLR1D, ROM1, ARL4D, PSMC3, EDN3, SAR1A, IGF1, PLS3, RPL6, ARL2BP, ENHO, FAM162A, YBEY, LTBP1, PITHD1, NEFL, SSC4D, RPL29, AFDN, TMEM43, SENP5, SET, NUP107, JPT1, TRIL, LGALS3BP, KLHDC8B, FZD2, AGPS, NFYB, SORBS2, ISCU, NCAM1, SLC2A3, RPLP1, COMMD3, TMEM123, GTF2H2, SBNO1, NAA38, FGFR2, POLR2K, TAF10, GLMP, SFPQ, PFDN4, RANBP1, LYPLA1, CNMD, MAGED1, HOXC6, ADIPOR1, PRKAG1, TOP2B, PMVK, MED21, ERG, LASP1, SLC25A11, PGRMC1, LRATD1, RRBP1, ZNF484, GFER, NT5DC2, UBXN6, TSPAN7, CBR4, NEGR1, LAYN, SAC3D1, MAP3K13, FAP, ROR2, TMSB15A, LPP, ZCCHC3, TXNDC9, ENY2, SLC25A6, MECR, PLA2G12A, DENND2B, FTSJ3, PEX2, DAP, TBC1D9B, SEM1, NDUFB8, PEG10, BRD4, FN1, RPS14, RPL26L1, TMEM248, YAP1, SKP1, RBM15B, CHMP2B, RPL15, ELOVL4, NTRK3, ERG28, NDUFB2, TXNDC12, TP53BP1, BBLN, SULF2, DDRGK1, SELENOM, MED29, RPS3, OSTF1, PGP, PDK2, RPL9, UQCRQ, MT-CO3, JMJD6, GNB2, FKBP1A, SUZ12, JUND, GRINA, PBX2, SGTB, SIRAL2, SMPDL3A, NID1, TUSC3, PGM5, RPS9, VEZT, ADAMTS5, GLOD4, CZIB, RPP30, NFKBIZ, PCDH17, PPP2CB, HMGB3, FASN, CCBE1, SEC22B, MINDY2, BLOC1S2, PTPN21, TPBG, CALCRL, S1PR3, TMEM9B, MAP4K5, RAD23B, RPS23, UPF3B, COX7B, ERAP2, HNMT, DDAH2, RAMP2, GTF3A, BEX5, PDCD2, SART1, TUBA1C, GLUL, TUFM, ECSIT, CFD, PLSCR4, AAMDC, SERTAD3, FAM32A, FUBP3, ABCA8, CFAP298, IQGAP1, MT-CYB, IL32, CCDC91, SPART, RPS15, NMT1, RHOC, ANXA1, ENAH, HLX, XXYLT1, HSBP1, RGS10, WDR41, DYNC2I2, PRR3, NPM3, DHPS, ZNF467, LSM12, YPEL2, TSC2, KLC1, FNDC4, MYO10, KLF4, WIPI2, UBL7, PKIB, ACOT13, CNRIP1, PIN4, BLOC1S1, DUSP10, SRGAP2C, APEX1, BARD1, GLO1, GPX1, CSRNP1, CKAP4, RWDD4, M6PR, CREM, CALM2, CLIP1, AHNAK, AVPI1, CD59, CYBC1, NDUFS8, TIMM13, NKAIN4, AGRN, TENM2, ARRDC4, CERS2, LRRC47, SLC35B2, UFL1, NAA10, RAB11FIP1, VGLL4, LSM1, SHISA4, PAIP2B, ARF6, BAG1, TMEM138, SNRPA, IFNGR2, RPS15A, NDUFS3, LBHD1, FAM174C, UBE2R2, COL27A1, GUCY1B1, USP46, CDC5L, TRIM44, MCTS1, LRP1, BCAM, SFRP2, POLR3E, FKBP2
